Paper: PMC6463935
Source: Rummagene, which extracts columns of genes from supplementary tables. Genes are given as human symbols even where the study used another organism, and not in the table's order.

Column: mmc2.docx-1-Long-term_orientation_1
Genes (8): PER1, FUT2, PER2, FUT1, FUT5, FUT4, FUT3, PER3

Column: mmc2.docx-5-Error_management_culture_1
Genes (10): EMC1, EMC7, EMC10, EMC8, EMC6, EMC3, EMC4, MMGT1, EMC9, EMC2
